Paper: PMC13529754
Gene lists read by software from the paper's tables and supplementary files (Rummagene). Names were converted to human gene symbols, whatever the organism studied; row order is not kept.

Column: v1.xml-Table_12-Indicator_ID
Genes (11): BBS9, C12orf57, C2, C3, C4A, C5, C6, C7, C9, PLAC8, SUPT20H
